Paper: PMC9120480
Gene lists read by software from the paper's tables and supplementary files (Rummagene). Names were converted to human gene symbols, whatever the organism studied; row order is not kept.

Column: 41467_2022_30514_MOESM3_ESM.xlsx-Supplementary_Fig_3-Site
Genes (5): FANCF EMX1 PPP1R12C EPHA8 RNF2
